Gene lists read by software from the paper's tables and supplementary files (Rummagene). Names were converted to human gene symbols, whatever the organism studied; row order is not kept.

Genes (13): BCL2L2-PABPN1, COMMD3-BMI1, DNAJC25-GNG10, FMC1-LUC7L2, HSPE1-MOB4, PIGY, RBM14-RBM4, RGPD6, RPL36A-HNRNPH2, RPS10-NUDT3, SNRPN, SYNJ2BP-COX16, URGCP-MRPS24
Column: pone.0094250.pdf-3-LUZP6

Genes (15): BCL2L2-PABPN1, COMMD3-BMI1, DNAJC25-GNG10, FMC1-LUC7L2, HSPE1-MOB4, PCDHGB3, PNMA6A, PPIAL4F, RBM14-RBM4, RGPD6, RPL36A-HNRNPH2, RPS10-NUDT3, SPIN2A, SYNJ2BP-COX16, URGCP-MRPS24
Column: pone.0094250.s001.pdf-1-Gene_name
Caption: datasets, we downloaded six datasets from DDBJ Sequence Read Archive (http://trace.ddbj.nig.ac.jp/dra/index_e.shtml), as listed in **Table S1 in File S1**  File S1 includes the following: Table S1. Six datasets downloaded from DDBJ Sequence Read Archive to analyze the error distribution. Table S2. The gene-specific PCR primers for validation of gene identifications. The genes identified solely by Bowtie2 are shaded as gray, and the genes identified solely by FANSe2 are not shaded. Table S3. Mapping programs tested in this study. Table S4. Test parameters for Figure 4.(PDF)  Click here for additional data file

Paper: PMC3990525
